Paper: PMC5725593
Source: Rummagene, which extracts columns of genes from supplementary tables. Genes are given as human symbols even where the study used another organism, and not in the table's order.

Column: 41598_2017_Article_17594.nxml--Protein
Caption: we first analysed them in each group separately. None of these variables influenced statistically CCL**2**  Plasma levels of proteins associated with immunoinflammatory responseAAA n = 96MedianCCL20TNFαMMP-9IL-2IGFBP-1FractalkineIL-10TWEAKMMP-2VEGFIL1-βRANTESMPOIP-10IL-8ICAM
Genes (11): CCL20, CCL5, CXCL10, IGFBP1, IL10, IL2, MMP2, MMP9, MPO, TNFSF12, VEGFA
